Paper: PMC11047648
Source: Rummagene, which extracts columns of genes from supplementary tables. Genes are given as human symbols even where the study used another organism, and not in the table's order.

Column: animals-14-01141.nxml-Table_1-Name
Genes (8): APOD AQP1 C1S FGF19 HEBP2 PTGFRN TRHR ZNF536

Column: animals-14-01141.nxml-Table_3-Gene_Name
Genes (11): ARHGAP15 C17orf58 CNTN1 CRMP1 HTR1F INPPL1 LYVE1 MRC1 NOX3 TFEC ZNF536
